Paper: PMC4689453
Source: Rummagene, which extracts columns of genes from supplementary tables. Genes are given as human symbols even where the study used another organism, and not in the table's order.

Column: pone.0145702.s001.docx-0-Gene
Caption: for the 13 genes and house-keeping β-actin gene for R. ferrumequinum are listed in **S1 Table**  Primers of 13 genes and β-actin gene (housekeeping gene) used for real time PCR.(DOCX)  Click here for additional data file
Genes (11): ALAS2 ARG1 CPB2 FGA NUP37 SDR42E1 TAT TXK UCP2 UFSP2 ZBED1

Column: pone.0145702.s002.xlsx-Down-regulated_genes-Unnamed_1
Caption: genes are down-regulated and 954 genes are up-regulated in the torpid state (Fig 3, **S2 Table**)  Down and up regulated genes in the livers of R. ferrumequinum during torpor.(XLSX)  Click here for additional data file
Genes (401): A1CF ABCA6 ABCC12 ABHD1 ABI3BP ACAD10 ACE ACHE ACOD1 ACSF3 ACTR6 ADAMTS2 AGAP2 AGER AGPAT2 AGXT AHCY AHSG ALAS2 ALDH1L1 ALDH5A1 ALG12 AMER1 ANPEP APBB3 AQP9 ARHGEF19 ASIC5 ASS1 ATG10 ATP5F1A ATP5F1B ATP7B AUTS2 BATF2 BCO1 BCO2 BHMT2 BKGD BPHL BPTF C6orf132 C8B C8orf33 CA4 CA5A CADM3 CALR3 CALU CARMIL3 CAT CBL CBS CCDC158 CCDC38 CCDC86 CCL16 CCN5 CCNG1 CCT3 CDC42BPB CDC42EP1 CDCP2 CDO1 CFAP53 CHMP7 CIMAP1B CLDN2 CLEC17A CLK1 CLU CNOT11 CNPPD1 COL12A1 COL3A1 COL9A3 COLEC10 COX20 COX7B CP CPB1 CPB2 CPNE2 CREB3L3 CRYL1 CSAD CSRP2 CTSB CTSZ CUBN CXCL10 CYP1A1 CYP1A2 CYP39A1 CYP7A1 DACT2 DAZAP1 DDO DDX3X DDX5 DDX56 DDX60 DEPDC7 DGAT2 DGLUCY DHRS7 DHX34 DLGAP3 DMBT1 DMXL2 DNAH9 DNASE2B DPPA4 DPYS DTNA DUS1L ECI2 EEF1D EFNA1 EPCAM ETNK2 EXOC3L1 F13B F7 FAM110B FAM177A1 FAM20C FAM53C FBXO22 FER FGB FGL1 FLRT3 FN1 FN3K FTCD GAL3ST2 GCK GCNT4 GGN GJB1 GJB2 GLS2 GMNN GNAS GOLGA4 GPX2 GRB10 GRB7 GSE1 GSTM4 GSTO2 GSTP1 GTF2IRD1 HAAO HAPLN3 HDC HDHD5 HEATR4 HFE HHIPL1 HINT2 HK1 HLA-DMA HNRNPM HOMER2 HPN HRG HSD11B1L HSD17B7 HSP90AB1 HSPE1 IDNK IFRD1 IGFBP2 IHH IKZF4 IL1RAP IL1RAPL2 INSYN2A ITCH ITIH2 KHK KLHDC9 KNDC1 KRT23 LATS2 LAYN LIPA LIPC LONP2 LRATD1 LRP5 LRRC53 LRRC66 LRRN4 LTF MAEL MAMDC2 MAP2K6 MAPK7 MASP2 MATCAP1 MBL2 MCM8 MDH2 MELTF MFSD11 MGST2 MMP7 MNX1 MPRIP MPZL2 MS4A10 MTARC2 MTMR3 MTSS1 MTTP MYO1B MYO7A NAALADL1 NAGS NETO2 NFE2L1 NFKBIZ NFYB NIPSNAP1 NIPSNAP3A NME5 NME8 NNAT NNMT NPC1 NR1I2 OCIAD1 OGDH OPTN OR6S1 OXER1 P4HA1 PADI1 PADI3 PARP4 PBLD PCBD1 PCCB PCSK4 PCSK6 PECR PFKFB1 PFKFB3 PFKP PHF7 PHGDH PHYH PIM1 PLA2G15 PLA2G3 PLCXD2 PLEKHA6 PLG PNPLA1 POLR2H PON2 POPDC3 POU2AF3 POU4F3 PPP1R9A PRCC PRODH PRPF19 PRR15L PRRC2A PSAT1 PSMB1 PSMD3 PSME2 PTPRN PURG PXMP2 PYGM PZP QDPR RAB26 RANGAP1 RASGEF1B RASL11A RBM12B RCN1 REEP2 RIMOC1 RMND1 RNF130 RPAIN RPS15A RSRP1 RTN4 RWDD2A SCARB1 SCML1 SDR42E1 SELENOP SEMA4G SERHL2 SERPINA10 SERPINA6 SERPINC1 SERPINE3 SERPING1 SESTD1 SFI1 SFRP4 SFTPB SFTPC SGF29 SH3RF2 SH3YL1 SHBG SHROOM2 SLC10A1 SLC17A2 SLC18B1 SLC23A1 SLC25A27 SLC2A1 SLC2A4RG SLC38A4 SLC5A3 SLC5A9 SLC6A3 SMIM24 SPATA20 SPATA31H1 SPCS2 SPRY4 SRCAP SREBF2 SRRM1 SRRM2 SRSF4 SRSF7 ST6GALNAC1 STEAP4 STK11 SULT1E1 SULT2A1 SVBP TCF25 TENT4B TENT5C TEX12 TF TFAP2E TFRC THEM5 TIFAB TIPARP TLE6 TM4SF5 TM6SF2 TM7SF2 TM7SF3 TMBIM1 TMEM185A TMEM25 TMPO TOMM40L TOR3A TP53I3 TP53INP1 TPH2 TRAF1 TRAPPC4 TREH TRIM28 TRMU TTC39C TUBA3E TUBAL3 TUBGCP2 TXK TYMP U2AF1 UBL3 UGGT2 UQCRH UROC1 WBP11 WDR27 WDR72 WFDC2 WIPF1 XBP1 ZBTB48 ZFHX4 ZKSCAN5 ZNF185 ZNF304 ZNF420 ZNF786 ZSWIM3

Column: pone.0145702.s002.xlsx-Up-regulated_genes-Unnamed_1
Genes (947): ABCA7 ABCG1 ABCG5 ABI3 ABR ACAP1 ACKR3 ACOT12 ACOX1 ACTA2 ACTG2 ACTN1 ACTN2 ACTR3 ADAM19 ADAM8 ADAMTS12 ADAMTS2 ADCY3 ADCY5 ADGRG1 ADORA2A ADRA1D AEBP1 AFAP1L2 AGAP2 AGL AGTPBP1 AHNAK AJUBA AK1 AKAP13 AKNA AKT3 ALDH18A1 ALOX5AP AMMECR1L AMOTL1 ANGPTL2 ANKRD44 ANO1 ANXA5 ANXA6 AP5B1 APBB1 APBB1IP APOA2 APOBR APOE AQP3 ARAP3 ARHGAP10 ARHGAP15 ARHGAP24 ARHGAP27 ARHGAP30 ARHGAP39 ARHGAP45 ARHGAP9 ARHGDIB ARHGEF10 ARHGEF2 ARL4A ARL8B ARPC1B ARPP21 ART4 ASB2 ASCL4 ASGR1 ASNS ATAD2 ATF3 ATP10B ATP13A2 ATP1B2 ATP2A1 ATP2A3 ATP8B2 AVPR1A B3GNT4 B4GALT2 BAIAP3 BATF BAX BBS9 BCL2L1 BCLAF3 BCORL1 BHLHA15 BHLHE41 BHMT BICDL1 BLNK BNIP1 BTK BZW2 C16orf54 C2orf81 C7 CABIN1 CABP4 CACHD1 CALD1 CALHM5 CALML5 CAMTA2 CAPN5 CAPN6 CARD10 CARMIL2 CARS2 CAV3 CAVIN1 CAVIN3 CBFA2T3 CBL CCDC158 CCDC80 CCDC88A CCK CCL19 CCL2 CCN2 CCND2 CCND3 CCNL1 CCR1 CCR6 CCR7 CD19 CD2 CD22 CD247 CD27 CD37 CD3D CD3E CD3G CD44 CD48 CD5 CD53 CD55 CD7 CD72 CD74 CD79A CD83 CD9 CDC20 CDC25B CDC42EP3 CDCP2 CDH11 CDH3 CDK5RAP2 CDKN2C CFAP69 CFD CHAC1 CHRNB1 CHST11 CHST2 CHTF18 CIART CISH CKAP4 CKMT2 CLDN6 CLEC12A CLEC17A CLEC3B CLIC5 CLIP2 CLMB CLOCK CNDP1 CNTRL COCH COL11A1 COL17A1 COL1A2 COL2A1 COL4A2 COL6A1 COL6A2 CORIN CORO1A COXFA4L2 CPE CPVL CR2 CREB3L1 CRLF3 CRYAA CRYZL1 CSF1R CSF3R CSGALNACT1 CSRP2 CTNNAL1 CTSE CXCL8 CXCR3 CXCR4 CYFIP2 CYGB CYRIA CYRIB CYTH1 CYTH4 CYTIP CYTL1 DAPL1 DAPP1 DCHS1 DCPS DDAH2 DDIT4 DDR1 DDR2 DDX11 DEF6 DENND2A DENND4A DESI2 DGKA DISP1 DIXDC1 DKK3 DMPK DNAJB4 DNM3 DNMBP DOCK1 DOCK11 DOK2 DOK3 DPEP1 DSEL DTNB DTX1 DUSP2 DUSP5 DYRK3 DYSF E2F1 EDEM1 EDN3 EEF1AKMT3 EFNB2 EGFL8 EHBP1L1 EHHADH EIF4EBP1 ELMO1 ELN EMID1 EMP1 EMP3 ENAH ENDOD1 EOGT EPB41L2 EPB41L3 EPOR EPS15L1 ETFDH EVL EZH2 F13A1 F2R FABP1 FABP4 FABP5 FADS3 FAM107A FAM167A FAM171A1 FAM174C FAM184A FAR1 FBLN5 FBN1 FBXO44 FCER1G FCGBP FCHO1 FCMR FCRL2 FER1L6 FERMT3 FFAR2 FGD1 FGD2 FGD5 FGFR1 FGFR4 FGR FHDC1 FIBIN FILIP1L FKBP10 FLI1 FLNA FLT3 FMNL1 FMNL3 FNBP1 FOXF2 FSCN3 FSD1L FUT8 FXYD1 FXYD2 FXYD5 FYB1 FYCO1 FYN G6PC1 GAB2 GADD45A GADD45G GALNT10 GALNT18 GALNT6 GAS6 GDF15 GDPD2 GEMIN7 GJA1 GLIPR1 GLYR1 GMIP GNB1L GP9 GPCPD1 GPR162 GPR171 GPR18 GPR183 GPR31 GPR65 GPT2 GRK5 GRK6 GRWD1 GSN GTPBP2 GYS1 GYS2 GZMM H1-0 HACD4 HACL1 HCK HCLS1 HDAC7 HDAC9 HDC HEBP2 HEPACAM HES1 HEY1 HEYL HFE HIP1 HMGA1 HMOX1 HNF4A HNRNPD HPD HSP90AA1 HSP90B1 HSPA4L HSPA8 HSPB1 HSPB7 HSPG2 HSPH1 HTRA4 HVCN1 HYAL1 HYOU1 ICAM3 ICOS ICOSLG IDO1 IFFO1 IFRD2 IGFBP5 IKZF1 IKZF3 IL12RB1 IL13RA2 IL18BP IL1B IL20RB IL21R IL23A IL27RA IL2RB IL7R INPP5D INPP5J INTS6L IRAG2 IRAK3 IRF4 IRF5 IRF8 ISG20L2 ISM1 ISYNA1 ITGA2B ITGA4 ITGA8 ITGAD ITGAM ITGB2 ITPKC ITPR3 ITPRIPL1 JAK3 JRKL KALRN KANK3 KAZALD1 KCNAB1 KCNK10 KCTD12 KCTD5 KDR KEL KIAA1549L KIAA1755 KIF21A KIF3B KIF5A KIRREL1 KIRREL3 KLF1 KLF11 KLF4 KLF6 KLHL18 KREMEN1 LACC1 LAMA2 LAMB1 LAPTM5 LASP1 LAT LAT2 LBH LCK LCP1 LCP2 LEF1 LGMN LHX2 LIMD2 LLGL1 LMAN1 LMCD1 LMOD2 LONP2 LOXL1 LPCAT2 LPIN3 LPXN LRRC25 LRRC32 LRRC49 LRRN1 LTB LTBP1 LTC4S LUM LY86 LY96 LYL1 LYN LYZL4 MADD MALT1 MAML2 MAMLD1 MAP1B MAP4K1 MAP7D3 MAPK14 MAPK1IP1L MAPK7 MARCKSL1 MATK MCF2L MDFIC ME2 MED15 MEF2C METRNL METTL24 MFNG MFSD2A MFSD2B MGAT3 MGP MICAL1 MID2 MINDY4 MIS18BP1 MKI67 MMP19 MPEG1 MRC2 MS4A1 MS4A7 MSC MSLN MTBP MTCL2 MTHFR MYBL2 MYC MYCL MYCT1 MYH1 MYH11 MYH2 MYH7 MYL1 MYL4 MYO5A MYO9A MYOM1 MYOM3 N4BP3 NBL1 NCDN NCF1 NCF2 NCKAP1L NCOR2 NCR3 NDRG1 NECTIN2 NEDD4 NEDD9 NEK3 NEK8 NES NEURL1 NFE2 NHSL1 NIBAN1 NIBAN2 NIBAN3 NKD1 NKD2 NKX2-3 NLRP3 NLRP6 NOD1 NOD2 NOL3 NOTCH1 NOTCH2 NOTCH3 NPNT NPR2 NPR3 NPY1R NR5A1 NTN1 NTN4 NUCB1 NUP210L NXPE3 NYNRIN OLFML2A OSBP2 OSMR OXSR1 P2RX1 P2RX7 P2RY10 P2RY13 P2RY14 P2RY6 P3H3 PABPC1L PACS1 PAG1 PAH PALD1 PALLD PANK3 PAQR6 PARVA PCBP3 PDE11A PDE5A PDGFRA PDGFRB PDLIM3 PDLIM7 PDZD2 PDZK1 PELI3 PEX11G PHF19 PHYHIPL PIK3C2B PIK3CD PIK3CG PIK3R5 PIM2 PKIA PLA2G4A PLAC8 PLAGL1 PLAUR PLCB2 PLCG2 PLD3 PLEK PLEKHA2 PLEKHA4 PLEKHG1 PLEKHG2 PLIN2 PLIN5 PLVAP PNPLA5 POC1A POFUT3 POLR3F POU2AF1 POU2F1 POU2F2 POU6F1 PPARG PPP1R16B PPP1R18 PPP1R35 PRDM1 PRDX2 PREX1 PRICKLE3 PRKAR1A PRKCA PRKCB PRMT6 PROKR1 PROSER1 PSD4 PSTPIP1 PTCH2 PTGER2 PTGER4 PTGIS PTK2B PTPN6 PTPRA PTPRCAP PTPRF PTPRR RAB11FIP5 RAB27A RAB37 RAB38 RAC2 RALGDS RANGRF RAP2C RASA3 RASAL1 RASAL2 RASAL3 RASD1 RASGRP2 RASGRP3 RASSF2 RASSF5 RBP2 RCN1 REC8 RECK RELT REM1 RERG RFLNB RFTN1 RFTN2 RGCC RGS1 RGS14 RGS18 RGS2 RGS20 RHBDF1 RHOH RHOJ RIPOR2 RNF130 RNF157 RNF44 ROBO4 RPIA RPP25 RPS6KA1 RPS6KL1 RREB1 RTN4 RUBCNL S100A12 S100A4 S100A9 S1PR3 SAMD9L SAMSN1 SANBR SASH3 SELL SELPLG SEMA3A SEMA3G SEMA7A SERPINE1 SERPINE2 SERPINI1 SEZ6L2 SFMBT2 SFXN1 SH2D3C SH3GLB2 SIGLEC1 SIK1 SIT1 SLA SLAMF1 SLAMF6 SLAMF7 SLAMF8 SLC11A2 SLC12A2 SLC16A3 SLC17A9 SLC1A4 SLC1A5 SLC25A37 SLC26A8 SLC27A6 SLC2A1 SLC2A13 SLC30A8 SLC35D4 SLC38A12 SLC38A4 SLC39A10 SLC39A3 SLC39A5 SLC40A1 SLC44A2 SLC6A5 SLC7A1 SLC7A2 SLC7A5 SLC7A6 SLC8A1 SLCO3A1 SMOX SMTNL1 SNAI2 SNX5 SOD3 SOX17 SP140 SPARC SPARCL1 SPATA6 SPEG SPHK1 SPIC SPINDOC SPINT1 SPN SPOCK2 SPP1 SPPL2A SREBF2 SRRM1 SRSF4 ST3GAL4 ST6GALNAC1 ST8SIA4 STC2 STEAP2 STING1 STK17B STK4 STX11 STXBP1 SULF2 SULT1B1 SUSD1 SUSD3 SUSD4 SYK SYNE2 SYNGR1 SYTL1 TACC3 TAF1C TAGAP TALDO1 TANK TBC1D1 TBC1D10C TBC1D31 TBC1D8 TBC1D9 TBX19 TCAF1 TCERG1 TCF21 TCF4 TCF7 TCP1 TET2 TFAP2A TGFB1 TGFBR2 THBD THBS1 THEMIS2 TIMCC TIMELESS TIMP1 TIMP4 TINAG TLE3 TLN1 TLN2 TLR6 TLR7 TLR8 TLX1 TM4SF1 TMC8 TMCC2 TMED8 TMEM107 TMEM200A TMEM40 TNC TNFAIP3 TNFRSF11A TNFRSF1A TNFRSF8 TNFSF18 TOMM40L TPH1 TRAF3IP3 TRAF5 TRAF7 TRAK1 TREM1 TREM2 TREML1 TRIM3 TRMT6 TROAP TRPC1 TRPM2 TSC2 TSPAN33 TSPYL1 TTBK2 TTC28 TTC39B TTLL11 TTLL5 TUBB1 TUBB2A TWF1 TXNIP TYRO3 UBASH3A UBE2C UCK2 UCP1 UCP2 UMPS UPK3A USP35 UTP20 VAV1 VCAM1 VCAN VIM VPREB3 VSIR VWF WAS WASF1 WDFY3 WDFY4 WIPF1 WIZ WNT2B WNT5A WRAP53 WT1 WTIP YEATS2 ZACN ZAP70 ZBED5 ZBP1 ZFP90 ZNF135 ZNF180 ZNF182 ZNF189 ZNF23 ZNF25 ZNF263 ZNF274 ZNF304 ZNF341 ZNF366 ZNF407 ZNF414 ZNF420 ZNF423 ZNF518B ZNF532 ZNF565 ZNF579 ZNF652 ZNF687 ZNF783 ZNF821 ZYX
